Source: Rummagene, which extracts columns of genes from supplementary tables. Genes are given as human symbols even where the study used another organism, and not in the table's order.

Genes (9): WFS1 GATA6 INS EIF2AK3 LRBA COQ2 ABCC8 KCNJ11 DOCK8
Column: 439_2025_Article_2815.nxml-Table_2-Gene

Paper: PMC12779698
